Gene lists read by software from the paper's tables and supplementary files (Rummagene). Names were converted to human gene symbols, whatever the organism studied; row order is not kept.

Genes (13): GATA2 JAK2 NCOR1 CASP8 NFE2L2 SETBP1 PPP2R1A ARID2 BCOR SMARCB1 JAK1 CBL KLF4
Column: CAS-112-537-s001.docx-0-PTPN11
Caption: The names and arrangement of the 138 cancer driver genes are listed in Table **S1**  Table S1  Click here for additional data file

Genes (14): RB1 CRLF2 ALK GNAS HNF1A PIK3CA MDM4 WT1 SKP2 HRAS GNA11 MYCN H3-3A GNAQ
Column: CAS-112-537-s001.docx-0-KRAS
Caption: The names and arrangement of the 138 cancer driver genes are listed in Table **S1**  Table S1  Click here for additional data file

Genes (13): FGFR2 KLF4 IDH2 ASXL1 PTCH1 DNMT3A FGFR3 BRCA1 EGFR PTEN U2AF1 NKX2-1 CDH1
Column: CAS-112-537-s001.docx-0-NRAS
Caption: The names and arrangement of the 138 cancer driver genes are listed in Table **S1**  Table S1  Click here for additional data file

Genes (15): MSH6 ERBB2 NCOA3 SRSF2 FGFR2 DNMT3A TSC1 GATA3 MDM2 EGFR NF2 ATRX PRDM1 MLH1 BAP1
Column: CAS-112-537-s001.docx-0-CCND1
Caption: The names and arrangement of the 138 cancer driver genes are listed in Table **S1**  Table S1  Click here for additional data file

Genes (12): SMO MYC KDM5C BCL2 KRAS TP53 MED12 MYD88 HRAS CASP8 PRDM1 PDGFRA
Column: CAS-112-537-s001.docx-0-PBRM1_frag
Caption: The names and arrangement of the 138 cancer driver genes are listed in Table **S1**  Table S1  Click here for additional data file

Genes (14): MET DNMT3A RNF43 APC AKT1 PAX5 PRDM1 SMARCA4 GATA3 GNAS ATM SRSF2 TRAF7 EGFR
Column: CAS-112-537-s001.docx-0-IKZF1
Caption: The names and arrangement of the 138 cancer driver genes are listed in Table **S1**  Table S1  Click here for additional data file

Genes (13): KDM6A H3C2 PIK3R1 PTEN NF2 IDH1 PTCH1 CDKN2A SOX9 EZH2 CDC73 FOXL2 MPL
Column: CAS-112-537-s001.docx-0-Survivin
Caption: The names and arrangement of the 138 cancer driver genes are listed in Table **S1**  Table S1  Click here for additional data file

Genes (14): FBXW7 CEBPA JAK3 SMAD2 SOCS1 RBM39 MYCL VHL TNFAIP3 SMAD4 MDM2 RET MAP2K4 MSH2
Column: CAS-112-537-s001.docx-0-PHF6
Caption: The names and arrangement of the 138 cancer driver genes are listed in Table **S1**  Table S1  Click here for additional data file

Genes (12): ERBB2 SPOP CDKN2C MDM2 SF3B1 DAXX MEN1 BRAF GNAS YWHAZ PDGFRA B2M
Column: CAS-112-537-s001.docx-0-IMP2_p62
Caption: The names and arrangement of the 138 cancer driver genes are listed in Table **S1**  Table S1  Click here for additional data file

Genes (12): LMO1 CTNNB1 GATA1 ACVR1B TSHR KIT PIK3R1 STAG2 NPM1 RUNX1 BRCA2 CSF1R
Column: CAS-112-537-s001.docx-0-FUBP1
Caption: The names and arrangement of the 138 cancer driver genes are listed in Table **S1**  Table S1  Click here for additional data file

Paper: PMC7894002
